Paper: PMC11932691
Source: Rummagene, which extracts columns of genes from supplementary tables. Genes are given as human symbols even where the study used another organism, and not in the table's order.

Column: mmc3.xlsx-Table_S12-Unnamed_3
Genes (1407): A2M, AARS1, ABHD14B, ABHD16A, ABI1, ABRACL, ACAA2, ACADM, ACADS, ACADVL, ACAP1, ACAT1, ACAT2, ACBD3, ACLY, ACO2, ACOT13, ACOX1, ACSL1, ACSL4, ACTB, ACTBL2, ACTG1, ACTN1, ACTN4, ACTR2, ACTR3, ADA2, ADAM10, ADAM8, ADCY6, ADD3, ADH5, ADPGK, ADSL, AFG3L2, AGPS, AHCY, AHNAK, AHSG, AIF1, AIFM1, AIMP1, AIP, AK2, AK3, AKR1A1, AKR1B1, ALAD, ALB, ALDH16A1, ALDH2, ALDH6A1, ALDH9A1, ALDOA, ALDOC, ALG1, ALOX12, ALOX5, ALYREF, AMPD2, ANO6, ANP32A, ANP32B, ANP32E, ANXA1, ANXA11, ANXA3, ANXA4, ANXA5, ANXA6, ANXA7, AP1B1, AP1G1, AP1M1, AP1S1, AP1S2, AP2B1, AP3B1, APCDD1L, APEH, APEX1, APIP, APMAP, APOA1, APOA2, APOBEC3G, APOBR, APOC3, APOE, APP, APRT, ARAP1, ARCN1, ARF5, ARHGAP1, ARHGAP18, ARHGAP4, ARHGAP45, ARHGDIA, ARHGDIB, ARL3, ARL6IP5, ARL8A, ARL8B, ARPC1B, ARPC2, ARPC3, ARPC4, ARPC5, ARPC5L, ARRB1, ARSA, ASAH1, ATAD3A, ATIC, ATL3, ATM, ATP1A1, ATP2A2, ATP2A3, ATP5F1A, ATP5F1B, ATP5F1C, ATP5F1D, ATP5IF1, ATP5ME, ATP5MF, ATP5MG, ATP5PB, ATP5PD, ATP5PO, ATP6V0D1, ATP6V1A, ATP6V1C1, ATP6V1E1, ATP6V1G1, AZU1, B2M, BASP1, BCAP31, BCAS2, BCAT2, BID, BIN2, BKGD, BLM, BLMH, BLOC1S2, BOLA2, BPI, BRF1, BRK1, BST1, BTF3, BTF3L4, BTK, BZW1, C1QBP, C1R, C3, C4BPA, CA2, CAD, CALD1, CALR, CAMP, CAND1, CANX, CAP1, CAPG, CAPN1, CAPN2, CAPNS1, CAPZA1, CAPZA2, CAPZB, CARS1, CASP6, CASS4, CAST, CAT, CAVIN2, CBR1, CBX3, CCAR2, CCDC91, CCL5, CCS, CCT2, CCT3, CCT4, CCT5, CCT6A, CCT7, CCT8, CD14, CD151, CD177, CD2, CD226, CD36, CD3E, CD44, CD46, CD47, CD48, CD5, CD59, CD63, CD9, CDA, CDC37, CDC42, CDK5RAP3, CDKN2AIP, CDKN2D, CDV3, CEACAM8, CELSR2, CERS2, CES1, CFB, CFL1, CHD4, CHMP1A, CHMP6, CISD2, CKAP4, CLC, CLDN5, CLEC1B, CLIC1, CLINT1, CLTC, CLU, CMPK1, CNBP, CNDP2, CNN2, CNP, CNPY2, CNPY3, CNST, COMT, COPA, COPB1, COPB2, COPG1, COPG2, COPS2, COPS3, COPS4, COPS8, COPS9, COPZ1, CORO1A, CORO1B, CORO1C, CORO7, COTL1, COX17, COX4I1, COX5A, COX5B, COX6B1, COX6C, COX7A2, COXFA4, CPNE1, CPNE3, CPPED1, CPSF3, CPSF6, CPT1A, CPT2, CRIP1, CRKL, CRLF3, CRYZ, CRYZL1, CS, CSK, CSNK2B, CSRP1, CST7, CTPS1, CTSA, CTSB, CTSC, CTSD, CTSG, CTSS, CTSW, CTTN, CYB5R1, CYB5R3, CYBA, CYBB, CYC1, CYCS, CYTH1, DAP, DARS1, DBN1, DBNL, DCD, DCPS, DCTN1, DCTN2, DCTN3, DCXR, DDB1, DDOST, DDX1, DDX17, DDX21, DDX23, DDX39B, DDX6, DECR1, DEK, DGKA, DHX15, DHX29, DHX9, DIABLO, DIAPH1, DKC1, DLAT, DLD, DLST, DMTN, DNAH12, DNAJC9, DNM1L, DOCK10, DOCK2, DOCK8, DOK2, DOK3, DPF2, DPP3, DPP7, DPYSL2, DPYSL5, DR1, DSC2, DSTN, DTX3L, DUSP3, DYNC1H1, DYSF, ECE1, ECH1, ECHS1, EDF1, EEF1B2, EEF1D, EEF1E1, EEF1G, EEF2, EFHD2, EFTUD2, EHD1, EHD3, EIF2S1, EIF3A, EIF3B, EIF3F, EIF3K, EIF3L, EIF3M, EIF4A3, EIF4B, EIF4G1, EIF6, ELANE, ELMO1, ELOB, ELOC, ELOVL1, ELOVL7, EMC2, EMD, EMILIN1, EML2, EML4, ENDOD1, ENO1, EPHX2, EPRS1, EPS15, EPS15L1, EPX, ERAP1, ERAP2, ERH, ERO1A, ERP29, ERP44, ESAM, ESD, ESYT1, ESYT2, ETF1, ETFA, ETFB, ETHE1, EVL, EWSR1, EZR, F11R, F13A1, F5, FABP5, FAH, FAM107B, FASN, FBL, FBP1, FCER1G, FCN1, FDPS, FECH, FERMT3, FGA, FGB, FGG, FH, FHL1, FHOD1, FIS1, FKBP1A, FKBP2, FLII, FLNA, FLOT1, FLOT2, FMNL1, FN1, FN3K, FNBP1, FUBP1, FUS, FXR1, FXR2, FYB1, FYN, G3BP1, G6PD, GAA, GALK1, GANAB, GAPDH, GAS2L1, GC, GCA, GCDH, GCN1, GDI1, GDI2, GFPT1, GIMAP1, GIMAP4, GIT1, GK2, GLB1, GLG1, GLIPR2, GLO1, GLOD4, GLRX, GLRX3, GMFB, GMFG, GMPPA, GMPPB, GMPR, GNA13, GNAI2, GNAQ, GNAS, GNAZ, GNB1, GNG2, GNG5, GOT2, GP1BA, GP1BB, GP5, GP6, GP9, GPD1L, GPD2, GPI, GPS1, GPX1, GRB2, GRHPR, GRN, GRPEL1, GSN, GSR, GSS, GSTK1, GSTO1, GSTP1, GTF3C3, GTPBP2, GYG1, GYPC, GZMA, GZMH, GZMK, H1-0, H1-10, H1-2, H1-3, H1-4, H1-5, H2AC21, H2AX, H2BC11, H3-3A, H3C15, H4C1, HADH, HADHA, HADHB, HARS1, HBA1, HBB, HCFC1, HCLS1, HDGF, HEXA, HEXB, HIGD1A, HINT1, HINT2, HK1, HK3, HLA-A, HLA-B, HLA-C, HLA-DRA, HLA-E, HMGB2, HMGCL, HMGN1, HMOX2, HNRNPA0, HNRNPA2B1, HNRNPA3, HNRNPAB, HNRNPC, HNRNPD, HNRNPDL, HNRNPF, HNRNPH1, HNRNPH3, HNRNPK, HNRNPL, HNRNPLL, HNRNPM, HNRNPR, HNRNPU, HNRNPUL1, HNRNPUL2, HP1BP3, HPRT1, HPSE, HPX, HRG, HSD17B10, HSD17B12, HSD17B4, HSP90AA1, HSP90AB1, HSP90B1, HSPA5, HSPA8, HSPA9, HSPB1, HSPD1, HSPE1, HTATIP2, HTRA2, HUWE1, HVCN1, HYOU1, IAH1, IARS1, IARS2, ICAM2, ICAM3, IDH1, IDH2, IDH3B, IFI16, IFI30, IFI35, IK, IL16, ILF2, ILF3, ILK, IMMT, INF2, INPP5D, IPO5, IPO7, IQGAP1, IQGAP2, IST1, ITGA2, ITGA2B, ITGA6, ITGAL, ITGAM, ITGB1, ITGB2, ITGB3, ITGB6, ITIH1, ITIH3, IVD, JAM3, KARS1, KATNAL2, KCTD12, KHDRBS1, KHSRP, KIF26B, KIF2A, KNG1, KPNA4, KPNB1, KRT1, KRT10, KRT2, KRT9, KYAT3, LAMP1, LAMTOR2, LAMTOR5, LAP3, LASP1, LCK, LCN2, LCP1, LCP2, LDHA, LDHB, LETM1, LGALS1, LGALS3, LGALSL, LHPP, LIMS1, LMAN1, LMAN2, LMNA, LMNB1, LMNB2, LNPEP, LPA, LPCAT1, LPXN, LRBA, LRCH3, LRPPRC, LRRC47, LRRC59, LRRFIP1, LRRFIP2, LSM14B, LSM2, LSM3, LSM7, LSM8, LSP1, LTA4H, LTBP1, LTF, LUC7L2, LXN, LY6G6F, LYN, LYPLA1, LYPLAL1, LYZ, LZIC, M6PR, MACROH2A1, MAGEE1, MAGOHB, MANF, MAOB, MAP2K1, MAPK1, MAPK14, MAPK1IP1L, MAPRE1, MAPRE2, MASTL, MAT2B, MATR3, MAVS, MBNL1, MCU, MDH1, MDH2, ME2, MECP2, MGAM, MGLL, MICU1, MICU2, MIF, MINPP1, MIX23, MLEC, MMP8, MMP9, MMRN1, MNDA, MOB4, MOGS, MPO, MPP1, MPST, MRE11, MRPL12, MRPL22, MSN, MT-CO2, MTDH, MTERF1, MTHFD1, MTMR12, MTPN, MTURN, MVP, MYDGF, MYH14, MYH9, MYL6, MYL9, MYLK, MYO1F, MYO1G, NAGK, NAMPT, NANS, NAP1L1, NAP1L4, NAPA, NAPRT, NBEAL2, NCF2, NCK2, NCKAP1, NCKAP1L, NDUFA12, NDUFA5, NDUFA7, NDUFB10, NDUFB4, NDUFB7, NDUFB9, NDUFS1, NDUFS2, NDUFS3, NDUFS7, NDUFV1, NDUFV2, NENF, NEXN, NFKB1, NHERF1, NID1, NIF3L1, NIPSNAP3A, NNT, NONO, NOP56, NPC2, NPEPPS, NPM1, NRGN, NSF, NUCB1, NUCKS1, NUCLEOLIN, NUDT21, NUMA1, NUP62, NUTF2, OCIAD2, OGDH, OLA1, OLFM4, OPA1, OSTF1, OTUB1, OXCT1, P4HB, PA2G4, PABPC1, PABPN1, PACSIN2, PADI4, PAFAH1B1, PAFAH1B2, PAFAH1B3, PAICS, PARK7, PARP1, PARP12, PARVB, PAXX, PCBP1, PCMT1, PCNA, PDCD10, PDCD4, PDCD6, PDCD6IP, PDE5A, PDHA1, PDIA3, PDIA4, PDIA5, PDIA6, PDK1, PDK3, PDLIM1, PDLIM2, PDLIM5, PDLIM7, PDXK, PEA15, PEBP1, PECAM1, PEPD, PF4, PF4V1, PFDN5, PFKL, PFKP, PFN1, PGD, PGK1, PGLS, PGLYRP1, PGM1, PGM2, PGRMC1, PHB1, PHB2, PHF5A, PHPT1, PIK3CD, PIP4K2A, PIP4P2, PKM, PLAA, PLBD1, PLCG2, PLCH1, PLEC, PLEK, PLEKHF1, PLEKHO2, PLG, PLGRKT, PLIN3, PLP2, PLSCR1, PML, PMM2, PNP, POLR2E, POTEJ, PPA1, PPA2, PPBP, PPIA, PPIB, PPID, PPIF, PPM1F, PPP1CA, PPP1CB, PPP1CC, PPP1R7, PPP1R9B, PPP2R1A, PPP6C, PRAM1, PRDX1, PRDX2, PRDX3, PRDX4, PRDX5, PRDX6, PREB, PRF1, PRG2, PRKAR1A, PRKAR2A, PRKAR2B, PRKCA, PRKCB, PRKCD, PRKCSH, PRKDC, PROS1, PRPF19, PRPF6, PRPF8, PRPSAP2, PRRC1, PRTN3, PSAP, PSIP1, PSMA1, PSMA2, PSMA3, PSMA4, PSMA5, PSMA6, PSMB1, PSMB10, PSMB2, PSMB3, PSMB4, PSMB7, PSMB9, PSMC1, PSMC2, PSMC4, PSMC5, PSMC6, PSMD10, PSMD11, PSMD13, PSMD3, PSMD5, PSMD6, PSMD7, PSMD9, PSME1, PSME2, PSMF1, PSPC1, PSTPIP2, PTBP1, PTGES3, PTGS1, PTMA, PTPN12, PTPN6, PTPRC, PTPRJ, PTTG1IP, PXN, PYCARD, PYGB, PYGL, QDPR, RAB10, RAB14, RAB18, RAB1A, RAB1B, RAB21, RAB27A, RAB27B, RAB32, RAB39A, RAB3D, RAB4A, RAB4B, RAB5A, RAB5B, RAB5C, RAB6A, RAB6B, RAB7A, RAB8A, RABGAP1L, RAC2, RACK1, RAD23B, RAD50, RAE1, RALB, RALY, RAN, RANBP1, RANBP3, RAP1GAP2, RAP2C, RARRES2, RASA3, RASGRP2, RBBP4, RBM14, RBM3, RBM39, RBM8A, RCC2, RCSD1, RDH11, RETN, RGS10, RHOA, RHOC, RHOF, RHOG, RNASE2, RNASE3, RNF213, RNH1, RNPEP, ROCK1, ROCK2, RP2, RPA1, RPA2, RPGRIP1, RPL10A, RPL11, RPL12, RPL13, RPL13A, RPL14, RPL15, RPL17, RPL18, RPL18A, RPL21, RPL22, RPL23, RPL23A, RPL24, RPL27, RPL27A, RPL28, RPL29, RPL3, RPL30, RPL31, RPL34, RPL35, RPL35A, RPL4, RPL5, RPL6, RPL7, RPL7A, RPL8, RPLP1, RPLP2, RPN1, RPN2, RPRD1B, RPS11, RPS12, RPS13, RPS14, RPS15, RPS16, RPS18, RPS19, RPS2, RPS21, RPS23, RPS25, RPS28, RPS29, RPS3, RPS3A, RPS5, RPS6, RPS7, RPS8, RPS9, RPSA, RSU1, RTCB, RTN3, RTN4, RUFY1, RUVBL1, RUVBL2, RYR3, S100A10, S100A11, S100A12, S100A4, S100A6, S100A8, S100A9, S100P, SAA4, SACM1L, SAFB, SAMHD1, SARDH, SARNP, SART3, SCAMP2, SCCPDH, SCFD1, SCP2, SCRN1, SDCBP, SDHA, SDHB, SEC13, SEC22B, SEC23A, SEC61G, SEC62, SELP, SERBP1, SERPINA1, SERPINB1, SERPINB6, SERPINB9, SERPINC1, SERPINE1, SERPINE2, SF1, SF3A1, SF3A2, SF3A3, SF3B1, SF3B2, SF3B3, SF3B6, SFN, SFPQ, SFXN3, SH3BGRL, SH3BGRL2, SH3BGRL3, SH3KBP1, SHMT1, SHMT2, SIPA1, SKAP2, SKP1, SLC12A1, SLC25A1, SLC25A11, SLC25A20, SLC25A24, SLC25A3, SLC25A5, SLC3A2, SLC44A1, SLC4A1, SLFN5, SMARCC2, SMARCE1, SMC1A, SMC3, SMIM1, SMTN, SMU1, SNAP23, SNAPIN, SNCA, SND1, SNRNP200, SNRNP70, SNRPA, SNRPA1, SNRPD2, SNRPD3, SNRPE, SNTB1, SNU13, SNW1, SNX3, SNX5, SOD1, SOD2, SPARC, SPN, SPTA1, SPTAN1, SPTB, SPTBN1, SPTBN4, SPTLC1, SQOR, SRC, SRI, SRP14, SRP9, SRSF1, SRSF11, SRSF2, SRSF3, SRSF7, SSB, SSBP1, SSR1, SSR4, SSRP1, STAT1, STAT3, STIM1, STING1, STIP1, STK10, STMN1, STMN2, STOM, STOML2, STRAP, STT3B, STX11, STX4, STX7, STXBP2, STXBP3, SUB1, SUCLA2, SUCLG1, SUCLG2, SUGT1, SUN2, SURF4, SYK, SYNCRIP, SYNGR2, SYTL4, TAGLN2, TALDO1, TAPBP, TARDBP, TBCB, TBXAS1, TCERG1, TCIRG1, TCL1A, TCOF1, TCP1, TES, TF, TFAM, TGFB1, TGFB1I1, THBS1, THEMIS2, THRAP3, THUMPD1, TIMM8A, TIMM9, TIMP1, TJP2, TKT, TLN1, TLN2, TMA7, TMBIM1, TMED10, TMED2, TMED5, TMED7, TMED9, TMEM109, TMEM245, TMEM33, TMEM40, TMEM43, TMOD3, TMPO, TMSB10, TMSB4X, TMT1A, TMX1, TNFAIP8, TNPO1, TOLLIP, TOMM22, TOMM70, TOR1AIP1, TOR4A, TPI1, TPM1, TPM2, TPM3, TPM4, TPP1, TPP2, TPR, TPT1, TRA2B, TRAP1, TREML1, TRIM25, TRIM28, TRIM33, TRIM58, TRMT112, TSN, TSPO, TST, TSTD1, TTC1, TTLL11, TTR, TUBA1B, TUBA1C, TUBA4A, TUBA8, TUBB, TUBB1, TUBB3, TUBB8, TUFM, TWF2, TXN, TXNDC5, TXNL1, TXNRD1, TYMP, U2AF2, UBA1, UBA2, UBA3, UBA7, UBASH3B, UBE2I, UBE2J1, UBE2L3, UBE2O, UBE2V1, UBTF, UBXN1, UFL1, UGGT1, UGP2, UNC13D, UNC45A, UQCRB, UQCRC1, UQCRC2, UQCRQ, URB2, UROD, USP14, USP5, USP7, VAPA, VASP, VAT1, VCL, VCP, VDAC1, VDAC2, VDAC3, VIM, VKORC1L1, VNN2, VPS29, VPS35, VTA1, VTI1A, VTI1B, VTN, VWF, WARS1, WAS, WASHC4, WDFY1, WDR1, WDR44, WIPF1, XPNPEP1, XPO1, XPO7, XRCC5, XRCC6, XRN2, YARS1, YBX1, YES1, YWHAB, YWHAE, YWHAG, YWHAH, YWHAQ, YWHAZ, ZAP70, ZC3HAV1, ZGPAT, ZNF207, ZYX

Column: mmc3.xlsx-Table_S13-Unnamed_3
Genes (313): ABHD14B, ACAA2, ACADVL, ACTN4, ACTR2, AGR2, ALDH9A1, ALDOA, ANXA1, ANXA4, AOC3, APRT, ARHGDIB, ARPC3, ARPC4, ARPC5, ATOX1, ATP5F1A, ATP5F1B, ATP5F1D, ATP5PD, ATP5PO, ATP6V1E1, AZU1, CA1, CALR, CAP1, CAPZB, CARHSP1, CBR1, CCT4, CDC42, CEACAM5, CFL1, CKB, CLCA1, CLCA4, CLDN3, CLTA, CLU, CMPK1, CNN1, COL1A1, COL1A2, COL6A1, COL6A3, CORO1A, COTL1, COX5B, COX6B1, COX6C, CPA3, CS, CTNND1, CTSB, CTSD, CTSG, CTSZ, CYB5A, CYCS, DAP, DBI, DEFA5, DES, DLST, DPEP1, DPYSL2, DPYSL5, DSTN, ECH1, ECHS1, EEF1B2, EEF1E1, EEF1G, EEF2, EFEMP1, EIF4A3, EIF4H, ELANE, ENO1, EPX, ETFA, EZR, FABP1, FABP5, FBLN1, FBLN5, FBN1, FCGBP, FGA, FGG, FLNA, FN1, GANAB, GAPDH, GGH, GLUD1, GSTP1, H1-0, H1-2, H1-3, H1-4, H1-5, H3-3A, H3-7, H3C15, H4C1, HLA-A, HMGA1, HNRNPA0, HNRNPA1, HNRNPA2B1, HNRNPAB, HNRNPC, HNRNPF, HNRNPK, HNRNPL, HNRNPM, HNRNPU, HNRNPUL2, HSP90AA1, HSP90B1, HSPA4, HSPA5, HSPA8, HSPA9, HSPB1, HSPB6, HSPD1, HSPE1, HSPG2, IDH1, ITIH2, JCHAIN, KPNB1, KRT18, LAP3, LDHA, LGALS1, LGALS3, LGALS3BP, LGALS4, LMNA, LSM14A, LTF, LYZ, MACROH2A1, MAPRE1, MDH1, MDH2, MGST3, MIF, MPO, MTAP, MUC2, MVP, MYL6, MYL9, NACA, NDUFA8, NPM1, NUCLEOLIN, NUP153, OLA1, P4HB, PA2G4, PABPN1, PARK7, PCBP1, PEBP1, PFN1, PGK1, PHB1, PHB2, PIGR, PKM, PLP2, PPIA, PRDX1, PRDX2, PRDX3, PRDX5, PRG2, PSMA1, PSMA3, PSMA4, PSMA6, PSMB6, PSMB8, PSMD11, PSME1, PTGES3, PTMA, QDPR, RACK1, RALGAPA1, RAN, RBM8A, RNASE3, RPL10A, RPL11, RPL12, RPL13A, RPL14, RPL15, RPL17, RPL18A, RPL19, RPL22, RPL23, RPL24, RPL27A, RPL28, RPL29, RPL3, RPL30, RPL31, RPL32, RPL34, RPL35A, RPL38, RPL4, RPL6, RPL7, RPL7A, RPL8, RPL9, RPS10, RPS11, RPS13, RPS14, RPS15A, RPS16, RPS18, RPS19, RPS2, RPS20, RPS21, RPS23, RPS24, RPS25, RPS28, RPS29, RPS3, RPS3A, RPS5, RPS7, RPS9, S100A11, S100A6, S100A8, S100A9, SARNP, SELENBP1, SERBP1, SERPINA1, SERPINA3, SERPINB1, SFPQ, SH3BGRL3, SHMT2, SLC25A3, SLC25A6, SLC35F3, SMTN, SND1, SNRPD1, SNRPD3, SNRPE, SNTB1, SNU13, SOD1, SOD2, SPCS2, SPTBN2, SRI, SRP14, SRSF1, SSBP1, STMN1, SUCLG2, SUGT1, SYNGR2, TAGLN, TAGLN2, TALDO1, TF, TFF3, TIMM9, TKT, TMED2, TMSB4X, TPI1, TPM4, TSTD1, TXN, TXNDC5, UBA1, UBE2V1, UQCRC1, UQCRC2, VCL, VCP, VDAC1, VIM, VTA1, WDR1, XRCC5, YARS1, YBX1, YWHAG, YWHAQ, YWHAZ
